Source: Rummagene, which extracts columns of genes from supplementary tables. Genes are given as human symbols even where the study used another organism, and not in the table's order.

Genes (21): ANKRD29, ANLN, APOOL, ATP5F1B, CIRBP, CPT1A, CYB561, DIRAS3, EGR3, ESRP1, EZR, FOXM1, GRHL2, HMGB3, LAMA3, LAMB3, MITD1, OARD1, PTGER3, RBBP8, UTP23
Column: main.nxml--Symbol
Caption: “Gene_Weight” for all 23 genes, with the potential value ranging from 0 to 50 (**Table 1**)  The 23 genes necessary and sufficient for calculation of mPS. For genes in red, patients with a high level of expression (above the median) are assigned a score of 1. Conversely, for genes in blue, patients with a low level of expression (below the median) are assigned a score of 1. None of the 23 genes are included in existing indicators of relapse-free survival such as Oncotype and MammaPrintFOXM1CPT1AGARSMARSUTP23ANLNHMGB3ATP5F1BAPOOLCYB561GRHL2ESRP1EZRRBBP8CIRBPPTGER3LAMA3OARD1ANKRD29EGR3DIRAS3MITD1LAMB3

Genes (280): ADGRG1, ADHFE1, AFAP1L2, AMD1, ANKRD29, ANKRD36, ANLN, ANO6, AP5S1, APOBEC3D, APOBEC3F, APOBEC3G, APOL3, APOOL, ARHGAP20, ARHGAP26, ARMC1, ATG4A, ATP5F1B, ATP6AP1, ATP6V1C1, ATP6V1H, AXIN2, BBOF1, BEND5, BST2, BTF3, BTG1, C1GALT1C1, C1RL, CARD10, CASP7, CASP9, CCDC24, CCDC69, CCNE1, CCT2, CCT4, CCT6A, CD163L1, CD24, CD48, CD5, CD52, CD6, CD74, CDK8, CEP104, CFAP69, CIRBP, CIRSR, COG8, COPS6, COX18, CPPED1, CPT1A, CRACDL, CRK, CYB561, CYP27A1, DAXX, DCAF16, DCTPP1, DEF6, DERL1, DHRS1, DHX15, DHX33, DIRAS3, DYNLT1, EEF1G, EGR3, EIF3H, EMB, EML1, ENOSF1, EPS8L2, ERF, ESRP1, EVA1C, EZR, FAM193B, FAXDC2, FBXO46, FKBP5, FOXM1, GPR132, GRAP2, GRHL2, GRIP1, GSTM4, GSTO1, GTF2IRD2B, H6PD, HCCS, HILPDA, HMGB3, HNRNPA1L2, HSP90AA1, HSPA2, IARS1, IFI35, IFITM1, IGF2R, INPP5A, IP6K2, IRF2, ITGA10, JAK1, KANSL2, KDM4B, KIF21A, KRCC1, L3MBTL4, LAMA3, LAMB3, LARP4B, LEF1, LEPROTL1, LGALS3BP, LRP11, LRRFIP2, LTF, MAL2, MAP4K1, MAPT, MAX, MCUB, METTL2A, MINAR1, MITD1, MMGT1, MNMIP1, MORC4, MORN1, MRPL13, MRPL23, MRPS35, MTDH, MTFR1, MZT2B, NACAD, NDUFAF6, NEFH, NFKBIA, NKAP, NOL10, NOMO2, NONO, NR1H3, NRBP1, NRN1, NSA2, NSMCE2, OARD1, OSGEP, PARG, PARP3, PARVG, PCMT1, PCSK6, PDCD2, PDP1, PDSS2, PGK1, PHF21A, PHF7, PILRB, PLAAT4, PLAT, PLEK2, PLEKHA4, PLXNB3, PNRC2, POP1, POTEM, PRKAB2, PROSER2, PRRC1, PSMD10, PSME1, PSME2, PTGER3, PTK2, PVR, PYCARD, QPRT, RAB2A, RAC2, RAD1, RAD51C, RAPGEFL1, RBBP8, RBM15B, RCL1, REC8, REPS1, RILPL2, RPF1, RPL11, RPL14, RPS29, RPS6KA1, RTN4IP1, SATL1, SAV1, SCARB2, SCUBE2, SDAD1, SEC14L2, SEC63, SELL, SEMA3B, SEMA3F, SERPINA1, SHISA5, SIN3B, SKP1, SLC16A2, SLC35A2, SLC7A5, SORBS1, SPATA7, SPOCK2, STC2, STEAP2, STK3, STK39, STRAP, SURF4, SUSD3, SYTL4, TAPBPL, TARS1, TBC1D10C, THG1L, TINF2, TLN2, TMC7, TMEM229B, TMEM65, TMEM69, TNFRSF14, TNFRSF18, TNIP1, TPRG1, TPT1, TRAF5, TRAPPC12, TRIM34, TRIM35, TRIM45, TRMT2B, TRPM4, TVP23C, UBA7, UBE2A, UBE2G1, UBE2L6, UBTF, UBXN1, UBXN11, UBXN2B, UTP23, VBP1, VHL, VMA22, WLS, YIPF6, YTHDF3, ZDHHC9, ZFHX3, ZMYND10, ZNF394, ZNF496, ZNF552, ZNF671, ZNF75D, ZNF765, ZSWIM3
Column: mmc2.xlsx-Table_S2-TCGA_breast_cancer
Caption: the complete list of these genes and their log-rank P values being provided in **Supplementary Table S2**  Supplementary Table S2Prognosis-related genes of the TCGA discovery cohort

Genes (181): ADHFE1, AMD1, ANKRD29, ANLN, AP5S1, APOBEC3F, APOBEC3G, APOL3, APOOL, ARHGAP26, ARMC1, ATP5F1B, ATP6V1C1, BEND5, BTF3, BTG1, C1RL, CARD10, CASP9, CCDC24, CCDC69, CCNE1, CCT2, CCT4, CCT6A, CD24, CD48, CD52, CD6, CD74, CDK8, CIRBP, CIRSR, COG8, COPS6, CPT1A, CRK, CYB561, CYP27A1, DCAF16, DCTPP1, DEF6, DERL1, DHRS1, DIRAS3, EEF1G, EGR3, ENOSF1, ESRP1, EVA1C, EZR, FAXDC2, FKBP5, FOXM1, GRHL2, GSTM4, GSTO1, GTF2IRD2B, H6PD, HCCS, HILPDA, HMGB3, HNRNPA1L2, HSP90AA1, HSPA2, IARS1, IGF2R, IP6K2, IRF2, ITGA10, JAK1, KANSL2, KDM4B, KIF21A, KRCC1, LAMA3, LAMB3, LARP4B, LEF1, LEPROTL1, LRP11, LTF, MAL2, MAP4K1, MAPT, MAX, MITD1, MMGT1, MNMIP1, MRPL13, MTDH, MTFR1, NDUFAF6, NEFH, NFKBIA, NKAP, NONO, NR1H3, NSA2, NSMCE2, OARD1, PARG, PARP3, PCMT1, PDCD2, PGK1, PHF7, PLAAT4, PLAT, PLEKHA4, PLXNB3, PNRC2, POP1, PRKAB2, PSMD10, PSME1, PTGER3, PTK2, PYCARD, QPRT, RAB2A, RAC2, RAD1, RAPGEFL1, RBBP8, REPS1, RILPL2, RPF1, RPL11, RPL14, RPS6KA1, RTN4IP1, SAV1, SCUBE2, SERPINA1, SHISA5, SKP1, SLC35A2, SLC7A5, SPATA7, SPOCK2, STC2, STEAP2, STK3, STK39, STRAP, SURF4, SUSD3, TAPBPL, TARS1, TBC1D10C, THG1L, TMEM229B, TMEM65, TMEM69, TNFRSF14, TNIP1, TPRG1, TPT1, TRAF5, TRAPPC12, TRIM34, TRIM35, TRIM45, TVP23C, UBA7, UBE2A, UBTF, UBXN1, UBXN11, UTP23, VBP1, VMA22, WLS, YTHDF3, ZDHHC9, ZFHX3, ZMYND10, ZNF496, ZNF552, ZNF671
Column: mmc3.xlsx-Table_S3-Unnamed_0; mmc3.xlsx-Table_S3-Unnamed_7
Caption: The complete list of validated prognosis-related genes with their estimated HRs is provided in **Supplementary Table S3**  Supplementary Table S3Prognosis-related genes identified by meta-analysis

Genes (14): ANLN, COG8, CPT1A, DIRAS3, FOXM1, H6PD, KIF21A, MAPT, PGK1, PNRC2, RILPL2, STC2, SUSD3, TMEM65
Column: mmc3.xlsx-Table_S3-Unnamed_13
Caption: The complete list of validated prognosis-related genes with their estimated HRs is provided in **Supplementary Table S3**  Supplementary Table S3Prognosis-related genes identified by meta-analysis

Paper: PMC6711850
